Paper: PMC9886283 (part 207 of 238)
Gene lists read by software from the paper's tables and supplementary files (Rummagene). Names were converted to human gene symbols, whatever the organism studied; row order is not kept.

Column: Table1.XLSX-target_module_dn_symbol-Unnamed_166
Caption: Click here for additional data file
Genes (2476): A2M AADAC AAK1 AAR2 AARS1 AASDHPPT AATF ABCA5 ABCA6 ABCD2 ABCF1 ABCF3 ABHD10 ABHD18 ABLIM3 ACACA ACADVL ACD ACE ACLY ACOT13 ACOT7 ACOX3 ACP1 ACSBG1 ACSM3 ACSS3 ACTB ACTN1 ACTR1A ACTR3B ACTR8 ACVR1B ACVRL1 ADAM15 ADAM28 ADAM30 ADAMTS2 ADAMTS6 ADAMTSL4 ADARB2 ADCY1 ADCY6 ADCY7 ADGRE2 ADGRE5 ADGRG1 ADGRL4 ADH1C ADI1 ADISSP ADO ADRB1 ADRB2 AFDN AFF4 AFTPH AGBL2 AGFG1 AGFG2 AGO4 AGPAT1 AGPAT5 AGRN AHCYL1 AIMP2 AKAP5 AKAP7 AKR1A1 AKR1B1 AKR1B10 AKR7A2 ALCAM ALDH1A1 ALDH1A2 ALDH4A1 ALDH6A1 ALDH9A1 ALDOA ALOX15B ALPK1 ALPK3 AMBRA1 AMD1 AMZ2 ANAPC15 ANAPC5 ANGPTL2 ANK1 ANKEF1 ANKMY1 ANKRA2 ANKRD17 ANKRD28 ANKZF1 ANP32A ANP32B ANP32E ANXA1 ANXA3 ANXA5 ANXA6 ANXA7 AOAH AOC2 AP1M2 AP1S1 AP2M1 AP2S1 APBB1IP APEH APEX1 APH1A APH1B APIP APLP1 APLP2 APOBR APOL2 APOOL AQP7 AQR AREL1 ARF1 ARF4 ARF5 ARFIP1 ARG2 ARGLU1 ARHGAP1 ARHGAP11A ARHGAP44 ARHGAP45 ARHGDIA ARHGDIG ARHGEF16 ARHGEF17 ARHGEF4 ARHGEF40 ARHGEF7 ARHGEF9 ARID3B ARL14 ARL2 ARL6IP1 ARL6IP4 ARL6IP5 ARMCX4 ARMCX6 ARMH3 ARNT2 ARPC1A ARPC5L ARSB ASAP2 ASB1 ASB13 ASB9 ASCC3 ASCL1 ASF1B ASIC2 ASIC3 ASPM ASXL2 ATAT1 ATF1 ATF5 ATF6 ATG2A ATG3 ATM ATOSB ATOX1 ATP11A ATP1A2 ATP1B1 ATP2B3 ATP5F1A ATP5F1D ATP5F1E ATP5IF1 ATP5MC1 ATP5MC2 ATP5MG ATP5MJ ATP5PD ATP5PO ATP6AP1 ATP6V0A2 ATP6V0B ATP6V0E1 ATP6V0E2 ATP6V1D ATP7A ATPAF2 AUH AURKA AURKAIP1 AVEN AXL B2M B3GALT2 B4GALT7 B4GAT1 B9D1 B9D2 BAAT BABAM1 BABAM2 BAD BAG2 BAG3 BANF1 BARD1 BASP1 BATF3 BAZ2B BCKDHB BCL2L10 BCL2L13 BCL3 BCS1L BEGAIN BEST1 BFSP1 BHLHE40 BICC1 BICRA BIN1 BLNK BLVRA BMAL2 BMP4 BNC1 BNIP3L BOP1 BRCA2 BRD2 BRD3OS BRD8 BRMS1 BRPF1 BRSK2 BSDC1 BST2 BTBD1 BTD BTG3 BTN3A2 BTRC BUB1 BUB1B BUB3 C11orf58 C19orf53 C1D C1QBP C1QL1 C1orf174 C2CD5 C2orf42 C2orf68 C2orf72 C3AR1 C4BPA CAB39 CAB39L CACNA1G CALCRL CALY CAMK4 CAMTA2 CAND2 CANT1 CAP1 CAPG CAPN10 CAPN11 CAPNS1 CAPRIN1 CAPZA1 CARF CARHSP1 CARS1 CASC3 CASP3 CASP7 CASP9 CASQ1 CASS4 CAST CAVIN3 CBL CBR1 CBR3 CBR4 CBX1 CBX4 CBX7 CCDC177 CCDC186 CCDC25 CCDC28A CCDC47 CCDC69 CCL11 CCNA2 CCNB1 CCNB2 CCNG1 CCPG1 CCR4 CCRL2 CCT4 CCT7 CD14 CD151 CD163 CD200 CD209 CD226 CD247 CD33 CD5 CD72 CD74 CD81 CD84 CDADC1 CDC123 CDC20 CDC23 CDC25A CDC25B CDC34 CDC42BPA CDC42BPB CDC42SE1 CDC45 CDCA4 CDCA8 CDH11 CDH16 CDH19 CDH2 CDH8 CDH9 CDIP1 CDK1 CDK14 CDK2AP1 CDK2AP2 CDK4 CDK6 CDKL2 CDKN2AIP CDKN2C CDKN3 CDR2 CELF3 CEMIP2 CENPA CENPQ CEP112 CEP15 CEP170 CEP295 CEP43 CEP55 CEP70 CEP76 CEP85 CES2 CFAP44 CFAP45 CFP CHAD CHAF1A CHCHD2 CHD5 CHEK2 CHERP CHKB CHM CHMP2A CHMP3 CHMP4A CHN1 CHORDC1 CHST1 CHSY1 CIC CIRBP CISD1 CISH CKS2 CLASRP CLDN4 CLDN5 CLEC1A CLIC4 CLIC5 CLIP1 CLIP2 CLK3 CLPB CLSTN1 CLTC CLU CMA1 CMC2 CMKLR1 CNDP2 CNKSR1 CNNM3 CNOT3 CNOT8 CNR2 CNTLN CNTRL COA3 COBLL1 COG2 COG4 COL13A1 COL14A1 COL3A1 COL4A1 COL5A1 COL8A2 COL9A3 COLEC12 COLGALT1 COLQ COMMD4 COMT COPB2 COPG1 COPS2 COPS4 COPZ1 COPZ2 COQ2 COQ9 CORO1C COTL1 COX15 COX16 COX5A COX7A1 COX7A2 COX7C COX8A CPE CPEB1 CPNE6 CPSF1 CPSF4 CPSF7 CRABP2 CRB1 CRISPLD2 CROCC CROT CRTC1 CRTC3 CRYBG2 CRYL1 CRYZ CRYZL1 CSF1R CSNK1E CSNK1G1 CSNK1G2 CSNK2A2 CSNK2B CSPP1 CSRNP3 CSTB CSTF2 CSTPP1 CTF1 CTNNBL1 CTNND1 CTNND2 CTPS1 CTR9 CTSA CTSB CTSC CUBN CUEDC1 CUL2 CUL9 CWH43 CX3CL1 CXCL1 CXCL12 CXCL3 CXCL8 CXXC1 CYB5R1 CYBA CYCS CYP19A1 CYP1B1 CYP51A1 CYP7B1 DAB2 DAD1 DAZAP1 DBF4B DBP DBR1 DCAF11 DCAF4 DCAF8 DCBLD2 DCLK1 DCLRE1A DCPH1 DCPS DCTN1 DDB2 DDX18 DDX19A DDX23 DDX3Y DDX46 DDX50 DDX54 DECR1 DENND1A DENND1B DENND4B DENND5A DEPDC5 DEPP1 DET1 DFFA DGKG DGKQ DHCR24 DHRS3 DHX15 DHX35 DHX38 DIAPH1 DIPK1A DIPK2B DKC1 DKK1 DKK3 DLAT DLEC1 DLGAP4 DLGAP5 DLX5 DMPK DNAH6 DNAH7 DNAI4 DNAJB1 DNAJB6 DNAJC10 DNAJC17 DNAJC2 DNAJC22 DNAJC24 DNAJC6 DNAJC7 DNMT3A DNPEP DNPH1 DOC2A DOCK4 DOCK5 DOK3 DOK5 DPF1 DPF3 DPH5 DPM3 DPP4 DPYSL2 DPYSL3 DRICH1 DROSHA DSC1 DSCC1 DSG2 DTNA DTNB DTYMK DUSP14 DUSP3 DYM DYNLL1 DYNLRB1 DYRK2 DZANK1 E2F4 E4F1 EBF2 EBNA1BP2 EBP ECD ECHS1 ECI2 ECT2 EDC3 EDNRA EEF1B2 EFCAB11 EFCAB14 EFCC1 EFEMP2 EFNA1 EFR3B EFS EGFL6 EGLN1 EHD1 EHD2 EHHADH EIF2B1 EIF2S3 EIF3B EIF3F EIF3G EIF3I EIF4A3 EIF4B EIF4G1 ELAC2 ELAVL3 ELF1 ELL ELOA ELOVL1 EMC1 EMC6 EMC8 EMCN EMILIN1 EML1 EN1 ENDOG ENG ENO1 ENOPH1 ENSA ENTPD7 ENTREP1 EP300 EPB41L4A EPB41L5 EPHB1 EPM2A EPRS1 EPS15L1 ERAL1 ERBB2 ERBB4 ERBIN ERH ERICH1 ERLIN1 ERN1 ERO1A ERP29 ESM1 ESPL1 ESRP1 ETF1 EVA1B EXO1 EXOSC2 EXOSC7 EXOSC8 EXOSC9 EXPH5 EXT1 EYA2 EYA3 EZH2 F2RL1 F8 FA2H FAAP100 FABP4 FABP5 FADS2 FAIM2 FAM111A FAM131B FAM149B1 FAM163A FAM171A1 FAM216A FAM222B FAM53C FAN1 FANCA FANCE FANCG FANCI FASTKD2 FASTKD3 FASTKD4 FAU FBL FBRS FBXO21 FBXO22 FBXO38 FBXO9 FCGR2C FCGRT FDFT1 FEN1 FERMT2 FEZ1 FEZF2 FGD6 FGF14 FGF9 FH FHL3 FIBP FILIP1L FIRRM FKBP11 FKBP3 FKBP4 FLOT2 FMO4 FMOD FMR1 FOLR3 FOXC2 FOXD2 FOXF2 FOXJ3 FOXN1 FOXO1 FOXO4 FRMPD4 FRS3 FSTL1 FTL FTSJ1 FUCA1 FUT1 FUT8 FUT9 FXN FXYD5 FXYD6 FZD1 FZD4 FZD9 FZR1 G3BP1 G3BP2 GAB2 GABPB1 GABRA2 GABRA3 GABRA4 GABRG3 GADD45A GAGE1 GALNT1 GALNT11 GALNT12 GALNT14 GALNT2 GALNT3 GAR1 GAS2L1 GBP2 GCFC2 GCLM GDF15 GDI1 GDI2 GDPD2 GEMIN2 GET1 GFAP GFUS GGCX GID8 GINS1 GINS2 GINS3 GIPC1 GJA5 GJC2 GK GLDC GLE1 GLG1 GLI1 GLI3 GLIPR1 GLMN GLOD4 GLRX GLRX5 GLS GLT8D2 GMDS GMFB GMIP GNAI2 GNAS GNB2 GNB5 GNE GNG12 GNG5 GNL3L GNPDA1 GNRH1 GOLGA1 GOLIM4 GOSR2 GPALPP1 GPATCH2 GPATCH2L GPC1 GPD1 GPD1L GPR143 GPR22 GPR37L1 GPR63 GPRC5A GPRC5B GPRIN2 GPS1 GRB7 GREM2 GRIK1 GRIN2C GRK5 GRN GRPEL1 GSDMB GSPT1 GSTA1 GSTA4 GSTM3 GSTM5 GSTP1 GSTZ1 GTF2A2 GTF3A GTF3C1 GTF3C3 GTPBP2 GYS1 H1-2 H2AC18 H2AC8 H2BC21 H3-3B HACD2 HACD3 HAND2 HARS1 HAT1 HAUS5 HAX1 HBP1 HDAC5 HDHD5 HEATR1 HEATR3 HEATR6 HEBP1 HEBP2 HECA HECTD4 HERC1 HERC3 HEXB HGSNAT HIC1 HIC2 HIF1AN HIGD1A HIGD1B HIKESHI HINT1 HJURP HK1 HLA-A HLA-DQA1 HLTF HMCES HMG20B HMGCS1 HMGN1 HMGXB4 HNRNPA1 HNRNPA2B1 HNRNPR HOXA3 HOXB5 HOXC5 HOXD3 HOXD9 HPCAL1 HPGD HPGDS HPR HPRT1 HSBP1 HSD17B10 HSD17B12 HSD17B3 HSD17B8 HSF2 HSF4 HSP90AA1 HSP90AB1 HSP90B1 HSPA14 HSPA4 HSPA6 HSPA8 HSPA9 HSPB1 HSPB3 HSPD1 HTR1E HTR2A HYAL1 HYAL2 IARS2 IBTK ICAM3 ICAM5 ICE2 ICMT ICOSLG ID3 IDH3B IDH3G IDI1 IFFO1 IFITM2 IFITM3 IFNAR1 IFNGR2 IFT122 IFT25 IFT52 IFT81 IGF2R IGFBP5 IGFBP6 IGHMBP2 IGSF3 IK IKZF2 IL10 IL18RAP IL22RA1 IL24 IL4R IMP3 IMPACT INF2 ING4 INO80B INPP5A INPPL1 INSL3 INSM1 INSR INTS13 IP6K2 IPO13 IQCB1 IQCK IRF2BP1 IRF6 IRF9 ISCU ISOC1 ISOC2 IST1 ITGA4 ITGAM ITGB1BP1 ITGB1BP2 ITGB2 ITGB3BP ITGB5 ITM2A ITM2C ITPKC JADE2 JAK3 JMJD4 JPH2 JPT1 JUND KALRN KAT5 KAT7 KATNIP KAZALD1 KAZN KBTBD4 KCNA1 KCNC1 KCNC4 KCNH2 KCNJ3 KCNJ4 KCNJ6 KCNK12 KCNK15 KCNK2 KCNMA1 KCNMB2 KCNMB3 KCNN3 KCTD15 KCTD7 KCTD9 KDELR1 KDELR2 KDM6A KDM8 KEAP1 KERA KHDRBS1 KHDRBS2 KHK KIAA0040 KIAA0319 KIAA1549L KIF11 KIF13B KIF18A KIF18B KIF20A KIF20B KIF3C KIF4A KIF5B KIFBP KIN KIRREL1 KLC1 KLF13 KLF8 KLK1 KLK13 KLRB1 KLRF1 KMO KPNA2 KPNA5 KPNB1 KRCC1 KRT1 KRT10 KRT17 KRT2 KRT32 KRT76 KRT9 KTN1 L3MBTL1 LAMA4 LAMC1 LAMC2 LAMP2 LAMTOR3 LANCL1 LANCL2 LAP3 LARP1 LARP4 LBR LCMT2 LDAF1 LDB1 LDHB LDLR LDLRAD4 LDOC1 LEP LEPR LETMD1 LFNG LGALS1 LGMN LHX2 LILRA2 LILRB1 LILRB2 LIMD1 LIMS1 LIN7B LMNB2 LMOD1 LPAR2 LPAR6 LPGAT1 LPP LRBA LRIG2 LRP1 LRP12 LRP1B LRP2 LRRC2 LRRC49 LRRC59 LRRFIP1 LRRN2 LRRN3 LRRTM4 LSM1 LSM3 LSM4 LSM5 LSM6 LSM7 LSM8 LTBP3 LTBP4 LTN1 LUC7L3 LXN LY6G5C LY6G6C LY6H MAB21L1 MACROH2A1 MAD2L1 MAG MAGED1 MAGOH MAML1 MAN2B2 MANSC1 MAOB MAP2 MAP2K3 MAP2K5 MAP3K2 MAP3K4 MAP3K8 MAP4 MAP4K5 MAPK1 MAPK8IP1 MAPK8IP2 MAPRE3 MARCKSL1 MAX MBOAT2 MBOAT7 MBTPS1 MC4R MCAM MCM10 MCM2 MCM3 MCM9 MCOLN3 MDC1 MDM4 ME1 MEAK7 MED1 MED14 MED6 MED7 MEF2A MEGF6 MELK MET METTL4 METTL5 METTL9 MFAP3 MGA MGAT2 MGAT3 MGRN1 MGST2 MICA MICAL3 MIER2 MIF MIIP MINDY2 MIS18A MKNK1 MKRN2 MLEC MLH3 MLLT10 MLLT3 MLST8 MLX MMD MMP15 MMP2 MMP27 MMP28 MMP3 MMP9 MMRN2 MOCS1 MORF4L1 MPC1 MPC2 MPHOSPH6 MPHOSPH9 MPI MPPED1 MPRIP MPZL1 MREG MRFAP1L1 MRGBP MRM2 MRM3 MROH7 MRPL12 MRPL16 MRPL19 MRPL20 MRPL42 MRPL49 MRPL58 MRPS11 MRPS15 MRPS2 MRPS30 MRPS33 MRPS34 MRPS7 MS4A4A MSANTD2 MSH6 MSL2 MSRB2 MSX1 MT1E MT1F MTCL1 MTERF3 MTFR1 MTG1 MTHFD1 MTHFD2 MTMR2 MTMR4 MTNAP1 MTSS2 MTUS1 MUC5B MVD MX2 MXD3 MXRA5 MYBL2 MYCN MYCT1 MYL12A MYL5 MYLIP MYO16 MYO1C MYO5A MYO9A MYOM1 MYOM2 MYOZ3 MZB1 N4BP2L2 N4BP3 NAA40 NAA50 NAALAD2 NAE1 NAGLU NALF2 NAMPT NAP1L1 NARF NAT10 NBN NCAPG2 NCAPH NCDN NCF2 NCF4 NCKAP1 NCKAP1L NCOA4 NDC1 NDC80 NDFIP1 NDOR1 NDST3 NDUFA8 NDUFAB1 NDUFAF1 NDUFB1 NDUFB11 NDUFB2 NDUFB3 NDUFB6 NECAP1 NECTIN2 NEDD4L NEFM NEIL3 NELFCD NELL1 NET1 NEU1 NEURL1 NF2 NFIL3 NFX1 NFYC NGDN NGF NHERF1 NHP2 NIF3L1 NIP7 NIPA2 NIPAL2 NIPBL NIPSNAP1 NIPSNAP3B NIT1 NLE1 NME4 NNAT NOAZFP NOCT NOD1 NOL11 NOP10 NOP56 NOSIP NOX4 NPEPL1 NPHP4 NPIPB3 NPM3 NPTN NPY NR2C1 NR2F6 NR6A1 NRDC NRDE2 NRF1 NRG2 NRL NSA2 NSD2 NTHL1 NTRK3 NTSR2 NUAK1 NUBP1 NUBPL NUDCD3 NUDT6 NUMA1 NUP188 NUP210 NUP37 NUP43 NUP54 NUP62 NUP85 NUP88 NUP93 NUP98 NUSAP1 NVL NXF1 NXPH3 OAZ1 OCEL1 ODC1 ODF2 OIP5 OLA1 OLFML2A OMD OPLAH OR10H3 ORC2 ORC4 ORC5 OSBP2 OSBPL1A OSGEPL1 OSGIN2 OTUD4 OXA1L OXLD1 OXSR1 P2RX1 P2RX5 P2RX7 P4HB PABPC1 PACS1 PAFAH1B1 PAFAH1B3 PAFAH2 PAK4 PALLD PALS1 PANK4 PAPOLA PAQR4 PARL PARP1 PARP11 PARP2 PBK PBXIP1 PCBD1 PCBP1 PCBP2 PCBP4 PCDH7 PCDHB11 PCDHB6 PCF11 PCLAF PCM1 PCNA PCOLCE2 PCSK6 PCSK7 PDCD1LG2 PDCD6 PDCD6IP PDE10A PDE3B PDE4A PDE5A PDE8A PDE9A PDHB PDHX PDK3 PDK4 PDLIM3 PDLIM4 PDLIM7 PDS5A PDSS2 PDYN PDZRN4 PEBP1 PEF1 PEG10 PEG3 PEMT PEPD PEX5L PFDN1 PFDN2 PFKFB2 PFKFB3 PFKL PFN1 PFN2 PGAM1 PGAP1 PGAP4 PGF PGGHG PGLS PGLYRP4 PGM1 PGRMC1 PHACTR4 PHB1 PHC1 PHC2 PHF20L1 PHKA2 PHKG2 PIAS2 PIBF1 PIERCE1 PIGF PIGN PIK3CA PIK3R4 PIK3R5 PIM1 PIN1 PIP4K2B PIP4K2C PIP5K1A PIR PITRM1 PITX1 PJA1 PKD1 PKN1 PKP3 PLA2G2A PLA2G7 PLAT PLCB4 PLD1 PLEKHA2 PLEKHA4 PLEKHF2 PLEKHG3 PLEKHH3 PLEKHM1 PLEKHM2 PLEKHO2 PLIN2 PLOD2 PLOD3 PLPP2 PLSCR4 PLXNA1 PLXNC1 PMEPA1 PMF1 PMM2 PMP2 PMPCA PMPCB PNISR PNKP POGLUT2 POLA1 POLA2 POLDIP3 POLE3 POLR1D POLR2A POLR2C POLR2D POLR2E POLR2F POLR2G POLR2I POLR2J POLR2L POLR3E POM121 POMT1 POMT2 PON2 POP1 POP4 POP5 POP7 POR PPA2 PPAT PPFIA4 PPIA PPL PPM1E PPM1H PPP1CA PPP1CC PPP1R10 PPP1R12A PPP1R12B PPP1R14B PPP1R16B PPP1R37 PPP1R3C PPP2R1A PPP2R2A PPP2R5B PPP6R3 PPRC1 PPWD1 PRAF2 PRC1 PRCP PRDM2 PRDX4 PRELP PRIM1 PRIM2 PRKAB2 PRKACA PRKCSH PRKCZ PRKDC PRKG1 PRMT1 PRODH2 PROM1 PRORP PRPF18 PRPF19 PRPF39 PRPH2 PRR15L PRR36 PRR7 PRRX2 PRSS53 PRUNE1 PRUNE2 PSAT1 PSD PSG2 PSIP1 PSMA3 PSMA4 PSMB4 PSMB7 PSMB8 PSMC1 PSMC2 PSMD14 PSMD2 PSMD3 PSMD4 PSMD8 PSMD9 PSME2 PSME3 PSME3IP1 PSMG2 PSORS1C2 PSRC1 PTBP3 PTDSS1 PTER PTGDS PTGES3 PTGIS PTGS1 PTK2 PTK7 PTMS PTOV1 PTP4A3 PTPN2 PTPN21 PTPN9 PTPRE PTPRF PTPRG PTPRH PTPRK PTPRO PTX3 PUF60 PUM3 PVALB PXDC1 PXMP2 PXN PYCR1 PYGL QDPR QRSL1 R3HDM2 RAB11B RAB11FIP3 RAB1A RAB33A RAB38 RAB4B RAB5A RAB5IF RAB9A RABEP2 RABIF RAC1 RACGAP1 RAD23A RAD51 RAD54B RADX RALA RALB RALYL RAMP2 RANBP6 RANGAP1 RAP1GDS1 RAPSN RARA RARRES2 RARS1 RASAL2 RASGRP1 RASGRP2 RASGRP3 RASL10A RB1 RBBP4 RBBP5 RBFA RBFOX2 RBL2 RBM22 RBM28 RBM34 RBM41 RBM47 RBM4B RBM8A RBMX RCC1 RCN1 REC8 RECQL4 REEP4 RELB REM1 RER1 RERGL RETREG1 RETREG3 REV3L RFC3 RFC4 RFPL2 RFX2 RFX5 RGP1 RGS1 RGS16 RGS3 RGS4 RHBDF1 RHOA RHOB RHOBTB2 RIC3 RIC8A RIF1 RIGI RIMBP2 RING1 RIOK3 RIOX2 RIT1 RLN2 RMND1 RNASEH2A RND2 RNF10 RNF103 RNF125 RNF167 RNF187 RNF208 RNF38 RNF6 RNFT2 RNGTT RNMT RNPS1 ROR1 RORC RPA3 RPAP2 RPE RPGR RPH3AL RPL11 RPL12 RPL15 RPL17 RPL18 RPL19 RPL22 RPL23A RPL26 RPL26L1 RPL27 RPL29 RPL30 RPL31 RPL32 RPL36 RPL36AL RPL37A RPL4 RPL5 RPL6 RPL8 RPLP0 RPLP1 RPP30 RPS13 RPS14 RPS15A RPS19 RPS2 RPS21 RPS23 RPS24 RPS25 RPS27 RPS27L RPS29 RPS3 RPS3A RPS4Y1 RPS6 RPS6KA1 RPS6KA6 RPS8 RPSA RPUSD2 RRAGA RRAGC RRAGD RRM1 RRP1B RRP9 RSAD1 RTF2 RTN2 RTN3 RTN4 RTRAF RUFY3 RUNDC3B RUNX1 RUVBL1 RUVBL2 RXRG RYK S100A13 S100A6 S100A9 S100B S1PR5 SACM1L SAP30 SAR1A SARDH SASH3 SAV1 SBSPON SCAMP3 SCAMP5 SCAND1 SCAP SCCPDH SCGB1D2 SCGN SCN3A SCN3B SCN4A SCN7A SCN8A SCNN1D SCP2 SCRIB SCRN1 SCUBE2 SDAD1 SDC3 SDF2L1 SDHB SDHD SDR39U1 SEC11A SEC13 SEC14L5 SEC16A SEC22A SEC61A1 SEC61B SECISBP2L SELENOT SEMA6B SENP7 SEPHS1 SEPHS2 SERBP1 SERPINB1 SERPINB6 SERPINB9 SERPINE1 SERTAD3 SET SETD2 SETD3 SETDB1 SF3B2 SF3B3 SF3B5 SFXN1 SGCA SGCE SGK1 SGPL1 SGSM3 SH2D2A SH2D3A SH3BGR SH3BP2 SHANK2 SHB SHMT1 SHMT2 SHOC2 SHQ1 SIAH2 SIGLEC1 SIGMAR1 SIK1 SIK3 SIPA1L1 SIRT4 SKIC8 SKP1 SLAMF8 SLC12A4 SLC14A2 SLC16A3 SLC16A4 SLC17A5 SLC19A2 SLC1A2 SLC1A5 SLC20A1 SLC22A17 SLC22A5 SLC24A2 SLC25A10 SLC25A24 SLC25A3 SLC25A38 SLC25A4 SLC25A5 SLC27A6 SLC2A1 SLC35A1 SLC35A2 SLC35A5 SLC35F2 SLC38A1 SLC38A10 SLC39A14 SLC39A6 SLC39A8 SLC4A1AP SLC52A1 SLC6A15 SLC6A8 SLC7A1 SLC7A10 SLC8A1 SLC8A2 SLC9A7 SLCO3A1 SLIRP SLIT1 SLITRK2 SMARCA5 SMARCC1 SMARCD1 SMC1A SMC4 SMO SMPD1 SMUG1 SNAP23 SNAPC1 SNAPC4 SNCG SNF8 SNRNP200 SNRNP40 SNRPB2 SNRPC SNRPD1 SNRPE SNRPG SNRPN SNTB2 SNUPN SNW1 SNX11 SNX13 SNX17 SNX24 SNX6 SNX7 SOAT1 SOCS2 SOCS5 SORL1 SORT1 SOS1 SOWAHC SOX17 SOX21 SOX4 SOX9 SP3 SPC25 SPDL1 SPEG SPG11 SPG21 SPIN1 SPN SPOCK1 SPOCK3 SPOP SPRY1 SPSB3 SPTAN1 SPTBN5 SRC SREBF1 SRP54 SRPRB SRRM1 SRRT SRSF10 SRSF3 SRSF4 SRSF7 SS18L2 SSB SSBP1 SSR1 SSR2 SSRP1 ST6GAL1 ST7 STAM2 STAMBP STAT5B STEEP1 STK16 STK24 STK25 STK4 STMN3 STOM STON1 STT3A STUB1 STX4 STXBP1 STXBP2 STXBP5L STYXL1 SUB1 SUCO SUGP2 SULT1A2 SUOX SUPT16H SUPV3L1 SUV39H1 SUV39H2 SUZ12 SVEP1 SYMPK SYN1 SYNCRIP SZRD1 TAC3 TACC3 TACO1 TADA3 TAF10 TAF1B TAF1C TAF4 TAF4B TAF9B TAGLN2 TALDO1 TATDN2 TBC1D15 TBC1D22A TBC1D30 TBC1D4 TBC1D5 TBCA TBCD TBL1X TBL2 TBPL1 TCEA2 TCEAL2 TCF21 TCF3 TCF4 TCN1 TCN2 TDP1 TECR TEDC2 TEF TEK TEKT2 TES TESC TESK1 TFB2M TFDP1 TFE3 TFG TFPI2 TGFA TGFBI TGFBR2 TGM2 THAP1 THAP11 THAP12 THRA THTPA THYN1 TIA1 TIAL1 TIE1 TIMM44 TIMM9 TIMP1 TIPARP TIPRL TJP1 TKFC TLE3 TLE5 TLK1 TM4SF5 TM6SF1 TM9SF2 TM9SF3 TMBIM1 TMCC1 TMCO1 TMED1 TMED10 TMED3 TMED5 TMED9 TMEM109 TMEM121 TMEM147 TMEM151B TMEM161A TMEM176B TMEM185B TMEM222 TMEM231 TMEM243 TMEM254 TMEM258 TMEM260 TMEM35A TMEM39B TMEM40 TMEM50A TMEM51 TMEM53 TMEM59 TMEM8B TMEM94 TMEM97 TMEM9B TMF1 TMOD1 TMPO TMX4 TNC TNFAIP2 TNFRSF10B TNFRSF11B TNFRSF1A TNFSF8 TNIP1 TNNI3 TNNT3 TNPO3 TNS4 TNXB TOM1 TOMM20 TOMM34 TOMM40 TOP2A TOP2B TOP6BL TOR1A TOR4A TOX TOX3 TP53 TP53AIP1 TP73 TPCN1 TPI1 TPM1 TPP1 TPSB2 TPST2 TPX2 TRA2A TRA2B TRAF2 TRAK1 TRAP1 TRAPPC3 TRAPPC4 TRAPPC8 TREM2 TRIAP1 TRIB3 TRIM23 TRIM32 TRIM44 TRIM45 TRIM46 TRIM5 TRIP13 TRIP4 TRIT1 TRMT13 TRMT1L TRMT2A TROAP TRPC4 TRPM4 TSEN2 TSNAX TSNAXIP1 TSPAN14 TSPAN3 TSPAN4 TSPYL1 TSR1 TTC13 TTC19 TTLL4 TTLL5 TTLL7 TUBA1B TUBA4A TUBA8 TUBB TUBB2B TUBB6 TUBG1 TUBGCP5 TUFM TULP3 TXK TXN2 TXNDC9 TXNL4A TYK2 TYMS UBA5 UBA52 UBAP2 UBE2A UBE2C UBE2D4 UBE2I UBE2L6 UBE2M UBE2N UBE3C UBOX5 UBR4 UBR5 UBXN1 UCHL5 UCK2 UCP2 UFM1 UGCG UGGT2 UMPS UNC13A UNC5B UNC93B1 UPB1 UPF3B UPP1 UQCRC1 UQCRH UQCRQ URGCP UROS USF2 USP1 USP12 USP22 USP27X USP39 USP48 USP49 USP7 USP9X UTP11 UTP14A UTP20 UTP25 VAC14 VAPB VAT1 VAV1 VBP1 VCAM1 VCP VCPIP1 VDAC2 VDAC3 VEGFA VEGFC VHL VIPR2 VPS39 VPS41 VPS4A VPS53 VRK1 VSIG4 VTI1B WAC WARS1 WARS2 WAS WASHC4 WASHC5 WBP11 WDCP WDR1 WDR11 WDR13 WDR18 WDR3 WDR33 WDR43 WDR73 WDR76 WDR77 WDR91 WIPF2 WLS WNT5A WNT6 WRN WSB2 WWTR1 XAB2 XBP1 XCL1 XPNPEP1 XPO1 XRCC4 YARS1 YBX1 YBX3 YIPF4 YKT6 YME1L1 YTHDC1 YTHDF1 YWHAE YY1 ZBP1 ZBTB1 ZBTB11 ZBTB16 ZBTB24 ZBTB33 ZBTB39 ZC3H13 ZC3H4 ZC3H7A ZCCHC8 ZDHHC17 ZDHHC24 ZDHHC6 ZDHHC7 ZEB1 ZER1 ZFAND3 ZFHX2 ZFHX4 ZFP2 ZFP36 ZFP36L1 ZFP37 ZFYVE26 ZKSCAN1 ZKSCAN3 ZMAT3 ZMPSTE24 ZMYM3 ZMYM5 ZMYND8 ZNF10 ZNF106 ZNF154 ZNF180 ZNF211 ZNF225 ZNF232 ZNF234 ZNF235 ZNF254 ZNF263 ZNF337 ZNF343 ZNF354A ZNF395 ZNF442 ZNF451 ZNF460 ZNF484 ZNF510 ZNF550 ZNF551 ZNF557 ZNF586 ZNF589 ZNF623 ZNF654 ZNF669 ZNF688 ZNF696 ZNF75D ZNF79 ZNF821 ZNHIT6 ZNRD2 ZSCAN16 ZSCAN9 ZSWIM8 ZWILCH ZWINT ZXDC ZYX ZZEF1 ZZZ3
